Source: Rummagene, which extracts columns of genes from supplementary tables. Genes are given as human symbols even where the study used another organism, and not in the table's order.

Genes (68): TMEM40 TMPRSS3 MUC15 MT1H SREBF1 DAND5 ASIC4 GATA5 SCARA5 NFAM1 TPM4 GFAP CDSN HOXA11 SOX10 SAA2 ST18 CDCP2 SLC26A8 KRT5 WFDC6 NID1 MIA SLC17A8 ALX4 FSD1 IFNGR2 IL17B AMY2A SMR3B SAA1 ZNF436 PEX11G STEAP4 ADGRA2 GPR31 CLDN8 CACNA1G TP73 PROK2 LCE1B KCTD4 HLF CHRM5 OBP2B ZP4 MGMT LYL1 IL17RC TREM2 TRIM29 PSORS1C2 MEGF11 CLDN6 ADAMTS4 CNFN NEUROG1 IL22RA2 TNFSF4 ARSL IL20 FHL2 DCST2 FEV PAX9 CCKAR FFAR2 FSHR
Column: pone.0091805.s003.docx-0-Table_S2_DAVID_results
Caption: and **Table S2A**  A. DAVID results: functional classification of 110 genes that had unique methylation in breast epithelium. B. Detailed description of members in the DNA binding and transcription regulators subgroup.(DOCX)  Click here for additional data file

Genes (7): SOX10 ALX4 TP73 MGMT NEUROG1 GPR27 ST18
Column: pone.0091805.s003.docx-1-Detailed_description_of_members_in_the_DNA_binding_and_transcription_regulators_subgroup

Genes (109): STAT5A TNFSF4 CCKAR FSHR KCTD4 HLF CNFN FN1 CLDN8 SCGB2A2 MAPK8 DCST2 CALHM2 ADAMTS4 IL17B PSORS1C2 TOP1MT BANK1 IL22RA2 TRIM51 DYM MEGF11 GRB10 AMY2A OBP2B FOXS1 RANBP1 KRT5 HOXA11 MCM3AP IL17RC FHL2 DNAH5 LCE1B CDSN CDCP2 FSD1 ARSL TNS4 SREBF1 VXN C3orf22 ZNF436 IL20 LYN SOX10 CLDN6 CIB3 MIA MT1H IFNGR2 STEAP4 AKR1C4 TMEM40 SLC17A8 DAND5 SERPINB13 NFAM1 TICAM1 CLEC10A SAA1 MGMT ALX4 SAA2 TP73 NID1 SLC26A8 MUC15 ASIC4 PROK2 SBSN FEV RGL3 STAR GATA5 FGF1 STON2 TIMM10B LYL1 NUCLEOLIN KRTDAP TPM4 EDARADD ZP4 WFDC6 KLHDC7B HSD17B1 NEUROG1 SPATA16 ST18 TREM2 CACNA1G CETN1 ADGRA2 GPR31 TRIM29 CFAP100 MAGEB4 TMPRSS3 POLR1C SCARA5 PEX11G PAX9 LZTS1 FFAR2 CHRM5 VOPP1 SMR3B GFAP
Column: pone.0091805.s002.xlsx-Illumina_probes-Table_S1_List_of_Illumina_probes_and_corresponding_genes_that_were_differentially_methylated_in_breast_epithelium
Caption: and **Table S1**  List of Illumina probes and corresponding genes that were differentially methylated in breast epithelium as compared to colon, lung and endometrial epithelium: Illumina methylation array analysis. (XLSX)  Click here for additional data file

Paper: PMC3961270
